Paper: PMC6357506
Source: Rummagene, which extracts columns of genes from supplementary tables. Genes are given as human symbols even where the study used another organism, and not in the table's order.

Column: 40425_2019_514_MOESM1_ESM.docx-0-Hotspot_genes
Caption: Molecular characteristics, such as status of human epidermal growth factor receptor 2 (HER2), PD-L**1**  Table S1. Gene list of the Oncomine™ Comprehensive Assay version 3. (DOCX 15 kb)
Genes (85): AKT1 RHOA CCND1 IDH1 RAF1 SMAD4 FOXL2 PPP2R1A CHEK2 KNSTRN CDK4 MET MAPK1 GATA2 SRC ERBB2 NTRK2 PTPN11 KIT SPOP MAX FGFR3 TERT CBL ERCC2 EZH2 U2AF1 AKT3 MYC MTOR KRAS NFE2L2 CTNNB1 H3C2 IDH2 BRAF RHEB ARAF HNF1A PDGFRA GNA11 CSF1R TOP1 MAP2K1 RET AXL PIK3CA JAK2 GNAS RAC1 MED12 FLT3 MAGOH HRAS PDGFRB SMO MAP2K2 STAT3 NTRK1 GNAQ ERBB4 JAK3 XPO1 ESR1 CDK6 FGFR1 MYCN MDM4 JAK1 FGFR4 FGFR2 PIK3CB SF3B1 EGFR MYD88 KDR H3-3A NRAS ALK MAP2K4 AKT2 BTK AR ROS1 DDR2

Column: 40425_2019_514_MOESM1_ESM.docx-0-Full-length_genes
Caption: Molecular characteristics, such as status of human epidermal growth factor receptor 2 (HER2), PD-L**1**  Table S1. Gene list of the Oncomine™ Comprehensive Assay version 3. (DOCX 15 kb)
Genes (48): MSH2 RAD50 STK11 CDKN1B CHEK1 PIK3R1 CREBBP RB1 CDK12 SETD2 SMARCA4 BAP1 NOTCH1 PTEN FANCI BRCA2 FANCD2 SLX4 NBN MLH1 BRCA1 RAD51D RAD51C PMS2 ATRX TSC2 ARID1A RNF43 NF2 MSH6 RAD51 NOTCH3 CDKN2B POLE ATR PALB2 PTCH1 TSC1 FANCA CDKN2A NOTCH2 MRE11 ATM SMARCB1 NF1 FBXW7 TP53 RAD51B

Column: 40425_2019_514_MOESM1_ESM.docx-0-Copy_number_genes
Caption: Molecular characteristics, such as status of human epidermal growth factor receptor 2 (HER2), PD-L**1**  Table S1. Gene list of the Oncomine™ Comprehensive Assay version 3. (DOCX 15 kb)
Genes (47): BRAF PDGFRA NTRK3 PDGFRB TSC1 CDK4 FGF19 NTRK2 AR KRAS NTRK1 PPARG TSC2 CCNE1 FGFR1 AKT3 RICTOR MYC CDKN2A FGFR4 IGF1R ESR1 CCND3 MDM2 AKT2 ALK TERT FLT3 MET ERBB2 FGFR3 AXL PIK3CA PIK3CB FGFR2 EGFR MYCN MDM4 FGF3 CDK2 CDK6 AKT1 CDKN2B KIT CCND2 MYCL CCND1

Column: 40425_2019_514_MOESM1_ESM.docx-0-Gene_fusions_inter-_and_intragenic
Caption: Molecular characteristics, such as status of human epidermal growth factor receptor 2 (HER2), PD-L**1**  Table S1. Gene list of the Oncomine™ Comprehensive Assay version 3. (DOCX 15 kb)
Genes (50): JAK2 NRG1 ETV1 EGFR RELA CDKN2A ERG KRAS FGFR3 NTRK3 NTRK1 MET AKT2 PIK3CA ALK FGFR1 ETV5 FGFR2 AXL NUTM1 PDGFRA PRKACB ERBB2 PPARG PRKACA FGR ROS1 FLT3 NTRK2 BRAF NOTCH1 NF1 MYBL1 NOTCH4 AR RSPO3 RSPO2 TERT RAF1 ESR1 RB1 MYB ETV4 BRCA1 RAD51B RET BRCA2 PTEN PDGFRB MDM4

Column: 40425_2019_Article_514.nxml--Unnamed_0
Genes (9): MDM2 MET MYC ERBB2 TP53 KRAS ARID1A PIK3CA CCNE1
